Paper: PMC12700547
Gene lists read by software from the paper's tables and supplementary files (Rummagene). Names were converted to human gene symbols, whatever the organism studied; row order is not kept.

Column: jci-135-180106-s113.pdf-6-Unnamed_2
Genes (5): BRCA1 ECT2 PARP1 PES1 MDC1
